Paper: PMC13669343
Source: Rummagene, which extracts columns of genes from supplementary tables. Genes are given as human symbols even where the study used another organism, and not in the table's order.

Column: 41467_2026_77642_MOESM5_ESM.xlsx-pEF1_vs_pEF2-gene
Genes (518): ABL1, ACTA2, ACTN2, ACVRL1, ADAM12, ADAM22, ADAM9, ADAMTS15, ADGRB3, AFAP1L1, AGR2, AGRN, AGRP, AHNAK, AHNAK2, AIF1L, AK7, ANGPTL3, ANKRD2, ANKRD35, ANXA5, APBB2, APOA4, ARHGEF5, ART3, ASGR1, ASGR2, ATRAID, B2M, BAMBI, BBOF1, BCAN, BCL2, BCL2L15, BHLHE40, BOLA1, BSG, BTN2A1, BTN3A2, CA14, CA3, CA4, CA9, CALB1, CALB2, CALCA, CALCB, CALML4, CAMSAP2, CAPS, CCDC80, CCDC85A, CCER2, CCK, CCL14, CCL15, CCN3, CCN4, CD160, CD27, CD274, CD276, CD300A, CD300C, CD300E, CD300LB, CD300LF, CD300LG, CD302, CD33, CD38, CD4, CD40, CD46, CD5, CD55, CD59, CD7, CD74, CD79B, CD83, CD93, CD99, CDH1, CDH15, CDH3, CDNF, CDSN, CEACAM19, CEACAM21, CEACAM8, CES1, CFAP43, CFC1, CFD, CGREF1, CHCHD10, CHCHD6, CHGA, CHGB, CKAP4, CKB, CLEC14A, CLEC1A, CLEC4D, CLEC4E, CLEC4G, CLEC5A, CLEC6A, CLEC7A, CLGN, CLMP, CMYA5, CNOT12, COCH, COL6A3, COLEC12, CORO6, COX5B, CPZ, CREB3, CRELD2, CRIP2, CST3, CST5, CST6, CSTB, CTSH, CX3CL1, CXADR, CXCL9, CYTL1, DAB2IP, DBN1, DEFA1, DEFB1, DLL1, DMD, DNAAF6, DNAJB4, DNM3, DPY30, DRAXIN, DSC2, DSG3, DTNB, DTX3, DUSP29, EDA2R, EDNRB, EEIG1, EFEMP1, EFHD1, EFNA1, EFNA4, EHD2, EID1, ELAVL4, ELOB, ENAH, ENDOU, EPB41L2, EPB41L3, EPHA1, EPHA2, EPHB6, ERP27, ESAM, EVA1C, F2R, F3, FABP1, FABP3, FABP4, FABP5, FABP9, FAM114A1, FAM171B, FAM3C, FAM3D, FCER2, FGF21, FGF23, FOLR1, FOLR3, FRMD6, FSTL3, FYB2, FZD8, GAP43, GASK1A, GAST, GDF15, GFAP, GFRA1, GHRL, GIPC2, GM2A, GPC1, GPIHBP1, GPR158, GPR37, GRP, GUCA2A, HAAO, HAVCR1, HAVCR2, HDGF, HIP1R, HLA-A, HNMT, HNRNPUL1, HRC, HS1BP3, HS6ST2, HSDL2, HSPA2, HSPB6, HSPG2, HYLS1, IFNAR2, IFNGR1, IGF1R, IGFBP4, IGFBP6, IGFL3, IGSF11, IGSF8, IL10RA, IL10RB, IL12B, IL12RB1, IL15RA, IL16, IL17C, IL17RB, IL18BP, IL2RA, IL4R, INHBB, IVL, JAM2, JPH1, JTB, JUN, KANK2, KIAA0319, KIF1C, KITLG, KLB, KLK11, KLK4, KLK6, KLK8, KLRB1, KLRF1, KLRK1, KRT12, KRT14, KRT19, KRT5, LAIR1, LAMTOR5, LAYN, LCN15, LCN2, LGALS7, LILRB4, LMOD1, LPA, LRP11, LRRTM4, LSP1, LTBP3, LTBR, LTK, LUC7L3, LUZP2, LY6D, LZTS1, MAD1L1, MANSC1, MAPT, MEF2C, MERTK, MLN, MMP10, MMP13, MMP3, MMP7, MOG, MSMB, MUC1, MYBPC1, MYBPC2, MYBPH, MYH1, MYH7, MYL1, MYL11, MYL3, MYL4, MZB1, NBL1, NCCRP1, NCR1, NCR3LG1, NCS1, NDRG1, NDUFAF2, NDUFB10, NDUFS6, NECAB1, NECAB2, NECTIN2, NECTIN4, NEFL, NELL1, NFYA, NOL3, NOS1, NPC2, NPDC1, NPHS1, NPPC, NPTN, NSG1, NT5C1A, NUCB2, OCLN, OGFR, OGN, PADI2, PAG1, PALM, PALM2AKAP2, PCDHB15, PDCD1, PEBP4, PENK, PGA4, PGF, PGLYRP1, PHLDB1, PHOSPHO1, PI3, PIK3IP1, PILRB, PLAUR, PLIN3, PNLIPRP1, PODXL2, POLR2F, PPFIA1, PPL, PPP1R14D, PPP1R1A, PREB, PRG2, PRKAR1B, PRPH, PRR4, PRRT2, PRRT3, PRSS2, PSAPL1, PSG1, PTGDS, PTH, PTH1R, PTK7, PTPN21, PTPRN, PTPRN2, PTPRR, PXN, PYDC1, RAB11FIP5, RAB44, RAMP2, RBFOX3, RBP1, RBP2, RBP4, RBP5, RBP7, REG1A, REG3A, RELT, RETN, RGMB, RNASE1, RNASE10, RNASE6, RNF149, RNF168, RNF43, ROR1, RPH3A, RSPO3, RTBDN, S100A12, S100G, S100P, SASH3, SBSN, SBSPON, SCARA5, SCARB2, SCG2, SCGB1A1, SCN4B, SCRG1, SDC1, SEL1L, SEPTIN8, SERPINA5, SERPINB4, SERPINB8, SEZ6, SGCG, SHC3, SHISA5, SIGLEC5, SIPA1, SIRPB1, SLAMF7, SLC12A2, SLC38A10, SLC39A14, SLC39A5, SLITRK6, SLURP1, SMPD3, SNCG, SNRPB2, SNX33, SORCS2, SOWAHC, SOX9, SPACA5, SPINK1, SPINK2, SPINK4, SPINK5, SPINK7, SPINT2, SPON2, SPP1, SPRING1, SPRR3, STX1B, SUFU, SUMO1, SURF2, SUSD4, SUSD5, SYNM, SYT1, SYTL1, TACC2, TAFA5, TFF1, TFF2, TFF3, TGFBR1, TGFBR2, TGOLN2, THBD, THY1, TIGIT, TMPRSS11D, TMSB10, TNFRSF10A, TNFRSF10B, TNFRSF11A, TNFRSF12A, TNFRSF13C, TNFRSF14, TNFRSF19, TNFRSF1A, TNFRSF1B, TNFRSF21, TNFRSF4, TNFRSF6B, TNFRSF8, TNFRSF9, TNNC1, TNS4, TPM3, TPPP2, TPPP3, TREML2, TRIAP1, TSPYL1, TSSC4, TTC32, TTN, TXNDC5, TYRP1, UBL4A, UMOD, UNC5D, USP28, VASN, VEGFA, VGF, VIT, VMO1, VSIG2, VSIG4, VSTM1, VWC2, WFDC12, WFDC2, WNT9A, ZC3H12D, ZNF207

Column: 41467_2026_77642_MOESM5_ESM.xlsx-pEF1_vs_healthier-gene
Genes (1137): AAGAB, ABHD14B, ABL1, ABLIM3, ACAA1, ACE2, ACP6, ACTA2, ACTN2, ACTN4, ACVRL1, ADA2, ADAM12, ADAM22, ADAM9, ADAMTS1, ADAMTS15, ADAMTS4, ADGRB3, ADGRE1, ADGRE2, ADGRG1, ADM, AEBP1, AFAP1L1, AFAP1L2, AGER, AGR2, AGRN, AGRP, AHCY, AHNAK, AHNAK2, AIF1L, AK2, AK4, AKAP13, AKR1B10, AMOTL2, ANG, ANGPT2, ANGPTL3, ANGPTL4, ANKIB1, ANKRD2, ANKRD35, ANKRD52, ANKZF1, ANXA1, ANXA10, ANXA2, ANXA5, AP1AR, AP3B1, APBB1IP, APEX1, APIP, APOA4, APOL5, ARB2A, AREG, ARF6, ARHGAP12, ARHGAP17, ARHGAP27, ARHGAP31, ARHGEF5, ARPIN, ART3, ART4, ASGR1, ASGR2, ATAD3B, ATOX1, ATP5PD, ATRAID, B2M, B4GALT1, BACC1, BAG3, BAG4, BAIAP2, BAIAP2L2, BAMBI, BAX, BCL2, BCL2L15, BCL7C, BCLAF1, BLNK, BMERB1, BNIP3L, BOLA1, BRK1, BSG, BTN2A1, BTN3A2, C16orf86, C7, CA12, CA3, CA5A, CA9, CALB1, CALB2, CALCA, CALCB, CALCOCO2, CALML4, CAMKK1, CAMSAP2, CAPG, CAPRIN1, CAPS, CASC3, CASP8, CCAR1, CCBE1, CCDC127, CCDC134, CCDC14, CCDC43, CCDC80, CCDC85A, CCDC88B, CCER2, CCK, CCL1, CCL14, CCL15, CCL16, CCL18, CCL20, CCL23, CCL25, CCL27, CCL3, CCL7, CCL8, CCN1, CCN3, CCN4, CCN5, CD14, CD160, CD163, CD207, CD27, CD274, CD276, CD28, CD300A, CD300C, CD300E, CD300LB, CD300LF, CD300LG, CD302, CD33, CD36, CD38, CD4, CD40, CD46, CD48, CD5, CD55, CD59, CD63, CD7, CD72, CD74, CD79B, CD83, CD93, CD99, CD99L2, CDC26, CDC42BPG, CDCP1, CDH1, CDH15, CDH3, CDH6, CDK14, CDK5RAP3, CDKN1A, CDNF, CDR2L, CDSN, CEACAM19, CEACAM21, CEACAM8, CEBPA, CENATAC, CEND1, CEP170B, CEP89, CFC1, CFD, CFHR2, CGREF1, CHCHD10, CHCHD3, CHCHD6, CHGA, CHGB, CHI3L1, CHIT1, CHRDL1, CILP, CKAP4, CKB, CLC, CLEC12A, CLEC14A, CLEC1A, CLEC4D, CLEC4E, CLEC5A, CLEC6A, CLEC7A, CLGN, CLIC3, CLIC5, CLMP, CLPS, CLTA, CLTB, CMYA5, CNOT12, CNPY4, CNTNAP2, COCH, COL15A1, COL18A1, COL4A4, COL6A3, COLEC12, COMMD1, COPZ1, CORO6, COX5B, COX6B1, CPXM2, CPZ, CRACDL, CRELD1, CRELD2, CRH, CRIM1, CRIP2, CRLF2, CRYAA, CRYBB1, CRYBB2, CRYBG3, CSF1, CSPP1, CSRP3, CST1, CST3, CST5, CST6, CSTB, CTHRC1, CTNND1, CTSB, CTSH, CTSL, CTSZ, CUX2, CWC15, CX3CL1, CXADR, CXCL16, CXCL8, CXCL9, CYB5R2, CYTL1, DAB2, DAB2IP, DAG1, DAPK2, DBI, DBN1, DCP1A, DCP1B, DDAH1, DDX1, DDX23, DECR1, DEF8, DEFA1, DEFB1, DHRS4L2, DKK4, DLK1, DLL1, DMD, DMP1, DNAJA2, DNAJB14, DNAJB4, DNAJC28, DNM1, DNM3, DNMBP, DPY30, DRAXIN, DSC2, DSG3, DTNB, DTX3, DUSP29, DYNC1I2, DYNLT1, EBAG9, EDA2R, EDAR, EDF1, EDN1, EDNRB, EEIG1, EFCC1, EFEMP1, EFEMP2, EFHD1, EFHD2, EFNA1, EFNA4, EFNB2, EGLN1, EHD2, EHD4, EIF4EBP1, EIF4G1, ELAVL4, ELN, ELOB, EML1, ENAH, ENDOU, EPB41L2, EPB41L3, EPG5, EPHA1, EPHA2, EPHB4, EPHB6, EPN1, EPO, EPPK1, EPS8L2, ERBIN, EREG, ERG, ERICH1, ERICH3, ERP27, ESAM, ESYT2, EVA1C, EXOC7, F11R, F2R, F3, FABP1, FABP2, FABP3, FABP4, FABP5, FABP6, FABP9, FAM120B, FAM171B, FAM3B, FAM3C, FAM3D, FARSA, FAS, FBLN2, FBN2, FCER2, FCRL6, FDX2, FGF21, FGF23, FGF5, FIS1, FKBP14, FKBP15, FKBP5, FLYWCH2, FMNL1, FNBP4, FOLH1, FOLR1, FOLR2, FOLR3, FOSB, FOXK2, FSTL3, FXN, FXYD5, FYB2, FYCO1, FZD8, GABARAP, GADD45GIP1, GAK, GALM, GAP43, GAS1, GAST, GATA3, GATD3, GBP3, GCG, GCHFR, GDF15, GDNF, GFAP, GFER, GFRA1, GGACT, GGT5, GHRL, GIGYF2, GIPC2, GLRX, GLRX2, GLTP, GM2A, GOPC, GP6, GPC1, GPIHBP1, GPR158, GPR15LG, GPR37, GPRIN3, GPSM3, GRP, GRPEL1, GSTP1, GUCA1A, GUCA2A, GUF1, GUK1, HAAO, HAVCR1, HAVCR2, HCLS1, HDAC5, HDGFL2, HHEX, HIP1R, HIVEP3, HLA-A, HLF, HMBOX1, HMOX2, HNF4A, HNMT, HNRNPA0, HNRNPUL1, HOMER3, HPCAL4, HRC, HS1BP3, HS6ST2, HSBP1, HSDL2, HSPA2, HSPB6, HSPG2, HYLS1, HYOU1, IFI30, IFIH1, IFIT1, IFIT3, IFNAR2, IFNGR1, IFNL1, IGF1R, IGFBP1, IGFBP4, IGFBP6, IGFBP7, IGFBPL1, IGFL3, IGSF11, IGSF8, IL10RA, IL10RB, IL12B, IL12RB1, IL13, IL15RA, IL16, IL17C, IL17RB, IL18BP, IL19, IL1RN, IL22, IL22RA1, IL2RA, IL33R, IL36G, IL40, IL4R, IL5RA, IL6, IMMT, INHBB, INPP1, INSL4, INSL5, IQGAP2, IRAK1, ITCH, ITGBL1, ITIH3, ITPR1, IVL, JAM2, JAM3, JCHAIN, JTB, JUN, KANK2, KATNAL1, KATNB1, KIAA0319, KIF1C, KIF7, KIFC1, KITLG, KLB, KLK11, KLK4, KLK6, KLK8, KLRB1, KLRD1, KLRF1, KLRK1, KRT14, KRT18, KRT19, KRT20, KRT8, LAIR1, LAIR2, LAMP3, LAMTOR1, LAMTOR5, LARP1, LAT2, LATS1, LAYN, LBP, LBR, LCN15, LCN2, LDB3, LECT2, LEO1, LEP, LETM1, LGALS1, LGALS3, LGALS3BP, LGALS4, LGALS7, LGALS9, LIG3, LILRA5, LILRB4, LIMD1, LMNB2, LMOD1, LMOD2, LONP1, LPA, LRCH4, LRG1, LRP11, LRRC25, LRRTM4, LSM8, LSP1, LTA4H, LTBP2, LTBP3, LTBR, LTK, LUC7L, LUC7L3, LUZP2, LY6D, LYN, LYSMD1, LYSMD3, LZTS1, MAD1L1, MAGEB2, MAGED1, MAMDC2, MANSC1, MANSC4, MAP1LC3A, MAP2K1, MAP7, MAP7D2, MAPKAP1, MAPT, MARVELD3, MCF2L, MCFD2, MDC1, MDK, MECR, MEF2C, MERTK, MFAP4, MFAP5, MIA, MIDN, MILR1, MISP, MLF2, MLIP, MLN, MMAB, MME, MMP10, MMP12, MMP13, MMP3, MMP7, MMRN2, MOCS2, MOG, MORC3, MPG, MPHOSPH8, MRC1, MSLN, MSMB, MSR1, MTHFD2, MUC1, MUC13, MUC20, MYBPC1, MYBPC2, MYBPH, MYCBPAP, MYDGF, MYH1, MYH7, MYL1, MYL11, MYL3, MYL4, MYL5, MYO1E, MZB1, NAA10, NADK, NAMPT, NBL1, NCCRP1, NCF2, NCOA1, NCR1, NCR3LG1, NCS1, NDRG1, NDUFA5, NDUFAF2, NDUFAF4, NDUFB10, NDUFB7, NDUFS6, NEB, NECAB1, NECAB2, NECAB3, NECAP2, NECTIN2, NECTIN4, NEDD9, NEFL, NELL1, NFATC3, NFU1, NFYA, NGFR, NHERF1, NHSL2, NIT2, NKRF, NMI, NMNAT1, NOL3, NOS1, NPC2, NPDC1, NPHS1, NPIPA2, NPPB, NPPC, NPTN, NPY, NQO1, NRXN1, NSG1, NT5C1A, NUCB2, NUDC, NUDCD3, NUDT16, NUDT5, OAF, OCLN, OGFR, OGN, OMG, OPLAH, ORM1, OSCAR, OTUD1, OTUD7B, OXT, P4HB, PADI2, PAG1, PALLD, PALM, PALM2AKAP2, PALMD, PARD3, PARP10, PAXX, PCDHB15, PCOLCE, PDCD1, PDCD1LG2, PDCD5, PDIA3, PDLIM5, PDLIM7, PDP1, PDZD2, PDZK1, PENK, PFDN2, PGA4, PGD, PGF, PGLYRP1, PHLDB1, PHOSPHO1, PI3, PIGR, PIK3IP1, PILRB, PJA2, PKD2, PLA2G2A, PLAUR, PLEKHF1, PLEKHH2, PLIN1, PLIN3, PLSCR3, PLXNA2, PNLIPRP1, PNMA1, POF1B, POLR2F, PPFIA1, PPFIA4, PPFIBP1, PPL, PPP1R14D, PPP1R18, PPP1R1A, PPP1R2, PPP1R2B, PPY, PRAM1, PRAP1, PRDX5, PRDX6, PREB, PRELP, PRG2, PRKAB1, PRKAR1B, PRKAR2A, PRND, PROM1, PROSER3, PRPH, PRR15L, PRR4, PRRT2, PRRT3, PRSS2, PRSS22, PRSS8, PRUNE2, PSAP, PSAPL1, PSCA, PSG1, PSIP1, PSMD1, PSMG4, PTEN, PTGDS, PTGES2, PTGR1, PTH, PTH1R, PTK7, PTN, PTP4A3, PTPN21, PTPRA, PTPRN, PTPRN2, PTPRR, PVALB, PXN, PYDC1, PYY, QRICH2, R3HCC1, RAB11FIP5, RAB44, RABL2B, RALBP1, RAMP2, RARRES2, RASSF2, RBFOX3, RBM17, RBM27, RBP1, RBP2, RBP4, RBP5, RBP7, RBPMS, RBPMS2, RC3H1, REEP4, REG1A, REG3A, REG4, RELT, REN, RETN, RFC4, RGCC, RGMB, RGS4, RHOC, RIDA, RINT1, RNASE1, RNASE10, RNASE4, RNASE6, RNASET2, RNF149, RNF169, RNF43, ROR1, RPAP2, RPH3A, RPL14, RSPO1, RSPO3, RTBDN, RTN4IP1, RTN4R, RYK, S100A11, S100A12, S100G, S100P, SAMD15, SAMD9L, SART1, SASH3, SBSN, SBSPON, SCAMP2, SCAMP3, SCARA5, SCARB2, SCARF1, SCARF2, SCG2, SCG3, SCGB1A1, SCGB3A2, SCGN, SCLT1, SCN4B, SCRG1, SCRIB, SCRN1, SDC1, SDHA, SDHAF4, SEC13, SEL1L, SEMA3F, SEMA3G, SEPTIN10, SEPTIN3, SEPTIN8, SERPINB1, SERPINB4, SERPINB6, SERPINB8, SEZ6, SFRP1, SGCG, SGK1, SH2D1A, SH3BP5L, SH3PXD2B, SHC3, SHISA5, SIGLEC1, SIGLEC10, SIGLEC5, SIGLEC8, SIPA1, SIRPB1, SIRPG, SLAMF1, SLAMF7, SLAMF8, SLC12A2, SLC16A1, SLC27A4, SLC38A10, SLC39A14, SLC39A5, SLC51B, SLITRK6, SLMAP, SLPI, SLURP1, SMCO3, SMOC1, SMOC2, SMPD3, SNCG, SNRPB2, SNX33, SNX9, SORBS1, SORCS2, SOWAHC, SOX4, SOX9, SP3, SPA17, SPACA5, SPECC1, SPINK1, SPINK2, SPINK4, SPINK5, SPINK6, SPINK7, SPINT2, SPON1, SPON2, SPP1, SPRING1, SPRR3, ST3GAL1, STARD10, STAT2, STC1, STEAP1, STK11, STK26, STX1B, STX2, STX4, STX6, STX8, SUFU, SULT2A1, SUMF2, SUMO1, SURF2, SUSD4, SUSD5, SYK, SYNM, SYT1, SYTL1, TAFA5, TAX1BP1, TCF25, TCHP, TDRKH, TEPSIN, TFF1, TFF2, TFF3, TGFA, TGFB1, TGFBR1, TGFBR2, TGOLN2, THBD, THY1, TIGAR, TIGIT, TIMD4, TIMP1, TIMP4, TMOD2, TMOD4, TMPRSS11D, TMSB10, TNF, TNFRSF10A, TNFRSF10B, TNFRSF10C, TNFRSF11A, TNFRSF11B, TNFRSF12A, TNFRSF13B, TNFRSF13C, TNFRSF14, TNFRSF17, TNFRSF19, TNFRSF1A, TNFRSF1B, TNFRSF21, TNFRSF4, TNFRSF6B, TNFRSF8, TNFRSF9, TNFSF13, TNFSF15, TNNC1, TOMM20, TOP2B, TOR1AIP1, TPM3, TPPP2, TPPP3, TPR, TRAFD1, TRAK1, TREM2, TREML2, TRIAP1, TRIM5, TRPC4, TSC22D1, TSPAN8, TSPYL1, TSSC4, TST, TTC1, TTC32, TTN, TXLNA, TXNDC5, TYMS, TYRP1, UBE2B, UBE2E2, UBE2L6, UBL4A, UBQLNL, UFD1, UMOD, UNC5D, USP28, VAMP5, VAMP8, VASN, VEGFA, VEGFB, VGF, VIT, VMO1, VSIG2, VSIG4, VSIR, VSNL1, VSTM1, VTCN1, VWA1, VWC2, VWC2L, WASHC3, WFDC1, WFDC12, WFDC2, WNT9A, WRN, XCL1, XIAP, XRCC1, YES1, ZBED4, ZBP1, ZBTB16, ZBTB17, ZC3H12D, ZCCHC8, ZER1, ZFAND2B, ZFAND6, ZNF282, ZNF839

Column: 41467_2026_77642_MOESM5_ESM.xlsx-pEF1_vs_rEF-gene
Genes (288): ACTA2, ACTN2, ACVRL1, ADAM12, ADAM22, ADGRB3, AGER, AIF1L, ANKRD2, ANXA5, APOA4, ARPIN, ART3, ASGR2, ATRAID, BCL2L15, BHLHE40, BOLA1, BTN2A1, CA3, CALB1, CALB2, CAMSAP2, CAPS, CASP8, CCER2, CCN3, CCN4, CD160, CD27, CD274, CD300A, CD300C, CD300E, CD300LF, CD300LG, CD302, CD40, CD55, CD59, CD7, CD93, CDH3, CDSN, CEBPA, CELA3A, CFD, CGREF1, CHCHD10, CHGB, CKAP4, CKB, CLEC14A, CLEC1A, CLEC5A, CLEC7A, CLGN, CMYA5, COLEC12, CORO6, CPZ, CRELD2, CRYGD, CST3, CST6, CSTB, CTRC, CX3CL1, DAPK2, DEFA1, DLK1, DLL1, DMD, DPY30, DRC3, DSC2, DTNB, DUSP29, ECPAS, EDA2R, EFHD1, EFNA1, ENAH, ENDOU, EP400, EPB41L3, EPHA1, EPHA2, EPHB4, EPPK1, ESAM, F2R, FABP3, FABP4, FAM114A1, FAM3D, FOLR1, FSTL3, FZD8, GAP43, GFRA1, GIPC2, GLRX2, GM2A, GPR37, GUCA2A, HAVCR2, HDGF, HIP1R, HS1BP3, HS6ST2, HSPA2, HSPB6, HSPG2, HYLS1, HYOU1, IFNAR2, IGFBP4, IGFBP6, IGFBPL1, IL10RB, IL12B, IL16, IL18BP, INPP1, IVL, JAM2, JAM3, JTB, JUN, KIF1C, KIRREL1, KITLG, KLK4, KLRD1, KRT12, KRT14, LAIR1, LAYN, LCN15, LCN2, LGALS7, LILRA5, LMOD1, LRP11, LSM12, LTBR, LTK, LUZP2, LY6D, LZTS1, MAD1L1, MANSC1, MAP6D1, MLN, MME, MMP13, MMP3, MYBPC1, MYH7, MYL11, MYL3, MYL4, MZB1, NADK, NBL1, NCCRP1, NCR1, NECAB1, NECAB2, NECTIN2, NECTIN4, NEFL, NELL1, NOL3, NOS1, NPDC1, NPHS1, NUDCD3, OCLN, OGFR, OGN, OMG, OSCAR, PALLD, PALM, PALM2AKAP2, PENK, PGA4, PGLYRP1, PGM3, PHLDB1, PI3, PIK3IP1, PILRB, PLIN3, PPFIA1, PPP1R1A, PRG2, PRKAR1B, PRPH, PRRT3, PTGDS, PTPRA, PTPRN, PTPRN2, PXN, PYDC1, PZP, RAB44, RAMP2, RBFOX3, RBP4, RBP7, REG1A, RELT, RETN, RGMB, RITA1, RNASE1, RNASE10, RNASE6, RNF149, RSPO3, S100P, SASH3, SBSN, SCARB2, SCARF2, SCGB1A1, SCN4B, SCRG1, SEL1L, SEPTIN8, SHISA5, SIRPB1, SLC38A10, SLC39A14, SLC39A5, SLURP1, SNCG, SNX33, SOWAHC, SOX9, SPG21, SPINK7, SPINT2, SPRR3, STARD3, STX1B, SUSD5, SYNM, TFF1, TFF2, TFF3, TGFBR1, TGFBR2, TGOLN2, THBD, THY1, TMPRSS11D, TMSB10, TNFRSF10B, TNFRSF11A, TNFRSF12A, TNFRSF14, TNFRSF19, TNFRSF1A, TNFRSF1B, TNFRSF21, TNFRSF8, TNS4, TPM3, TPPP3, TREML2, TRIAP1, TSSC4, TTC32, TXNDC5, UMOD, USP28, VIT, VSIG2, VSIG4, VSTM1, VWC2, WFDC2, ZBP1

Column: 41467_2026_77642_MOESM5_ESM.xlsx-pEF2_vs_healthier-gene
Genes (389): AAGAB, ABL1, ABRAXAS2, ACAA1, ACOT13, ACTA2, ACTN2, ACTN4, ADA2, ADAM12, ADAMTS1, ADGRG1, AFAP1L1, AFAP1L2, AHCY, AIFM1, AK2, AK4, AK7, ALPK2, ANGPT2, ANGPTL4, ANKRD2, ANKRD52, ANLN, ANXA2, AP1AR, AP2B1, AP3B1, APEX1, APLF, ARB2A, AREG, ARF6, ARHGEF12, ARHGEF2, ASXL3, ATG14, ATOX1, ATP5PD, B2M, BAX, BCAT1, BCL11B, BCL2L1, BCLAF1, BGLAP, BLOC1S5, C7, CALB2, CALCOCO2, CAPG, CASC3, CASP7, CCDC14, CCDC43, CCDC88B, CCHCR1, CCL16, CCL20, CCL3, CD300E, CDC26, CDC42BPG, CDK17, CDK5RAP3, CDR2L, CEP170B, CEP85, CETN2, CETN3, CFAP43, CHGA, CHI3L1, CILP, CIRBP, CKB, CLPP, CLSTN2, CLTA, CNOT12, COL26A1, COL6A3, COPZ1, CORO1A, COX6B1, CPZ, CRYAA, CRYBB2, CRYM, CSTB, CTNND1, CXADR, CXCL11, CXCL17, DAB2, DBI, DDX1, DECR1, DEF8, DKK4, DLG4, DMD, DNAJB14, DNM1, DPY30, DTNB, DYNC1I2, EBAG9, ECHS1, EDA2R, EDF1, EDN1, EFEMP2, EFHD2, EIF2D, EIF4G1, ELN, ENPP7, EPAS1, EPB41L3, EPO, ERBIN, EREG, ESYT2, EXOC7, F2R, FABP1, FABP2, FABP3, FABP4, FABP5, FAF2, FAM120B, FAM13A, FAM3D, FARSA, FBXO5, FGF23, FKBP14, FKBP1B, FKBP5, GALM, GAS2, GASK1A, GAST, GBP3, GDF15, GGA3, GIGYF2, GIPC3, GIT1, GLRX, GLRX2, GOLGA2, GOPC, GPR37, GPRIN3, GRPEL1, GSTT2B, GUCA1A, GUK1, HAUS6, HAVCR1, HIVEP3, HSBP1, HTD2, IFI30, IFIH1, IFIT1, IGFBP1, IGFBP4, IL19, IL1B, IL1RN, IL22RA1, IL33R, IL5, IL6, INHBB, INSL4, INSL5, ITGB1BP2, ITGBL1, JUN, KIF1C, KIF22, KLK4, KRT19, LAIR1, LARP1, LARP1B, LBP, LBR, LECT2, LENG1, LEP, LETM1, LGALS3BP, LGALS4, LILRB4, LIN9, LMOD1, LONP1, LRTM3, LSM8, LTBP2, LYN, LYSMD1, LZTS1, MAD1L1, MAGED1, MAMDC2, MAP2K6, MAP4K1, MAP7D2, MAPKAP1, MCF2L, MECR, MED6, MIDN, MINDY1, MINK1, MISP, MLN, MMAB, MMP12, MMP7, MSR1, MTFR1L, MTIF3, MUC16, MYBPC1, MYBPH, MYDGF, MYH1, MYL3, MYO1E, NEFL, NEK3, NFU1, NFX1, NMI, NOS1, NPC2, NPDC1, NPPB, NT5C1A, NTPCR, NUDT16, NUMB, OBSCN, OCLN, OGN, OTUD7B, PADI2, PALLD, PALM2AKAP2, PARD3, PARP10, PDE2A, PDE4DIP, PDP1, PDZRN4, PHACTR1, PHACTR2, PIGR, PKN3, PLA2G2A, PLCG1, PLIN1, PLXNA2, PNP, PPFIA1, PPFIBP1, PPP1R14D, PPP1R1A, PPP1R2B, PPY, PRDX5, PRKAR1A, PRKAR1B, PRKAR2A, PROM1, PRPH, PRR15L, PTGES2, PTPN11, PXDNL, PYY, RABL2B, RARRES2, RBM17, RBP1, RBP2, RBP5, RBP7, RBPMS, REEP4, REG1A, REG3A, REG4, REN, REST, RETN, RFC4, RHOC, RNASE1, RNASE10, RNASE6, RNF10, RNPC3, RORA, RSPO3, RTN4IP1, SAMD9L, SBDS, SCAMP2, SCAMP3, SCARB2, SCGB1A1, SCLT1, SEL1L, SELE, SERPINB1, SFRP1, SH3BP5L, SHMT1, SIKE1, SLC27A4, SLMAP, SLPI, SMAD2, SNRPD2, SPECC1, SPINK1, SPINK4, SPON1, SRPX, STC1, STK11, STPG1, STX2, SYNM, TADA3, TBX2, TCF25, TFF1, TFF2, TFF3, THBS2, TIA1, TIGAR, TIMP4, TMSB10, TNFRSF10B, TNFRSF11A, TNFRSF12A, TNFRSF6B, TOP1MT, TOX, TRAK1, TRDMT1, TREM2, TRIM41, TSPAN8, TSSC4, TTC12, TYMP, UBR2, UBXN6, UFD1, UMOD, UQCC2, USH1G, USP31, VAMP5, VAMP8, VMO1, VSIG2, VSIG4, WFDC2, WWC2, YARS1, YBX2, ZCCHC8, ZNF274, ZNF282, ZNRD2

Column: 41467_2026_77642_MOESM5_ESM.xlsx-pEF2_vs_rEF-gene
Genes (8): AGRP, CCK, CYTL1, EEIG1, GCG, INSL4, MME, NPPC

Column: 41467_2026_77642_MOESM5_ESM.xlsx-healthier_vs_rEF-gene
Genes (575): AAGAB, ABL1, ABLIM3, ABRA, ACAA1, ACE2, ACTA2, ACTN2, ACTN4, ACVRL1, ACY3, ADA2, ADAM12, ADAMTS1, ADAMTS15, ADGB, ADGRG1, AFAP1L1, AFAP1L2, AGR2, AGR3, AGRN, AGRP, AGXT, AIF1L, AIFM1, AK4, ALDH3A1, ALDH5A1, AMDHD1, AMMECR1L, ANG, ANGPT2, ANGPTL4, ANKRD52, ANLN, ANXA10, ANXA2, AP1AR, AP3B1, APEX1, APOA1, AREG, ARHGAP27, ARHGEF5, ART4, ASGR1, ATG13, ATOX1, ATP5PD, ATRAID, B2M, BAIAP2, BAIAP2L2, BAMBI, BCL2, BCL7C, BICDL1, BLOC1S5, BRD10, BST2, BTN3A2, C1QBP, C2orf69, C7, CA5A, CA9, CALB2, CALCA, CALCB, CALML4, CAMLG, CAPG, CCBE1, CCDC28B, CCDC88B, CCK, CCL1, CCL15, CCL16, CCL18, CCL20, CCL21, CCL25, CCL3, CCN1, CCN4, CCN5, CD160, CD27, CD300E, CD33, CD38, CD4, CD74, CD79B, CDC26, CDCP1, CDH17, CDKL5, CDKN1A, CDKN1C, CEACAM21, CEACAM8, CENATAC, CES2, CFAP43, CHCHD10, CHCHD6, CHGA, CHRDL2, CIB2, CKAP4, CKB, CLEC12A, CLEC1A, CLEC6A, CLEC7A, CLMP, CLSTN2, CLTA, CNOT12, CNPY4, CNTNAP2, CNTRL, COL15A1, COL18A1, COL4A4, COL6A3, COLEC12, COPZ1, CPB1, CPZ, CR1, CRACR2B, CRIP2, CRLF2, CRYAA, CSF1R, CST1, CST3, CST5, CSTB, CTSH, CUX2, CXADR, CXCL17, CXCL8, CYB5R2, CYTL1, DBI, DDX10, DDX23, DEFA1, DGKH, DKK4, DLL4, DMD, DNAJB14, DNM3, DNMBP, DOCK10, DPY30, DTNB, DTX3, DYNC1I2, DYNC2H1, EAPP, EBAG9, ECHS1, ECPAS, ECSIT, EDA2R, EDN1, EDNRB, EEIG1, EFEMP1, EFEMP2, EFHD1, EFHD2, EFNA1, EFNA4, EHD4, ELAVL4, ELOB, ENPP7, EPB41L2, EPB41L3, EPHA2, EPO, ERBIN, EREG, ERG, ERICH3, ERP27, EVA1C, FABP1, FABP2, FABP3, FABP4, FABP5, FABP9, FAM135B, FAM161B, FAM186B, FAM3B, FAM3C, FAM3D, FCAMR, FCER2, FGF21, FGF23, FGL1, FIGN, FMNL3, FOLH1, FOXL1, FTL, FZD8, GALM, GAS2, GAST, GBP3, GCG, GCHFR, GCNT4, GDF15, GFRA1, GGA2, GIPC2, GJA1, GLRX2, GM2A, GPC5, GPD1, GPR158, GPR15LG, GPR37, GPRASP2, GPRC5C, GPRIN3, GRP, GRPEL1, GUCA1A, GUCA2A, GUK1, HAAO, HAVCR1, HAVCR2, HCLS1, HDAC5, HHEX, HIVEP3, HLA-A, HLA-DRA, HMOX2, HNMT, HNRNPA0, HOMER3, HSDL2, HSPB6, HSPG2, IFI30, IFNL1, IGFBP4, IGSF8, IL16, IL19, IL1B, IL40, IL4R, IL5, IL6, IMMT, INHBB, INSL4, INSL5, IQGAP2, ITGBL1, JCAD, JTB, JUN, KIF1C, KLK4, KRT19, LAIR1, LAMP3, LATS1, LAYN, LBP, LCK, LCN15, LCN2, LENG1, LETM1, LGALS3, LGALS3BP, LGALS4, LGALS9, LILRB4, LMNB2, LMO4, LMOD1, LRRTM4, LTA4H, LUC7L, LUC7L3, LY6D, LYSMD1, LZTS1, MAD1L1, MAEA, MAMDC2, MAP7D2, MAPT, MARVELD3, MCF2L, MECR, MEF2C, MEIOC, MERTK, MIDN, MILR1, MIOX, MISP, MLF2, MMAB, MME, MMP12, MMP7, MMRN2, MOG, MON2, MPG, MSANTD3, MSR1, MTFR1L, MTHFD2, MUC13, MVK, MYBPC1, MYBPC2, MYBPH, MYCBPAP, MYDGF, MYH1, MYL11, MYL5, MYO1E, NANOG, NCOA1, NCR3LG1, NCS1, NDUFB10, NDUFS6, NEFL, NFU1, NHS, NODAL, NOS1, NOS3, NPC2, NPDC1, NPPB, NPPC, NPY, NQO1, NRXN1, NT5C1A, NTPCR, NUCB2, NUDT14, NUDT16, OCLN, OGN, OTUD4, OTUD7B, OVGP1, OXT, PADI2, PAG1, PALM2AKAP2, PALMD, PCDH10, PCDH7, PCOLCE, PDZK1, PEAK1, PENK, PHACTR1, PHLDB1, PIGR, PIK3IP1, PILRB, PLAUR, PLIN1, PLOD3, PLSCR3, PNLIPRP1, POMC, PPA2, PPFIA1, PPP1R14D, PPP1R1A, PPY, PRAP1, PRKAR1B, PRND, PROK1, PROM1, PRR15L, PRR35, PRSS2, PSAP, PSAPL1, PSCA, PSG1, PTGES2, PTH, PTK7, PTP4A3, PTPN14, PTPN21, PTPRN2, PXDNL, PYY, RAB11FIP5, RAB2B, RABL2B, RAMP2, RARRES2, RBFOX3, RBM3, RBMS3, RBP1, RBP2, RBP4, RBP5, RBP7, RBPMS, REG1A, REG3A, REG4, RELT, REN, REPS1, RETN, RFC4, RIDA, RINT1, RNASE1, RNASE10, RNASE4, RNASE6, RNPC3, RPL14, RSPO3, RTBDN, SASH3, SAXO4, SBDS, SCAMP3, SCARA5, SCARB2, SCG2, SCGB1A1, SCRIB, SDHA, SEL1L, SEPTIN10, SEPTIN14, SEPTIN8, SERPINB5, SERPINB8, SESTD1, SFRP1, SFTPA2, SGCG, SGK1, SHISA5, SIGLEC5, SIGLEC8, SLAMF7, SLC27A4, SLC39A5, SLPI, SLURP1, SMCO2, SNCG, SNRK, SNRPB2, SORCS2, SOWAHC, SP3, SPACA5, SPINK1, SPINK4, SPINK7, SPON1, SPON2, SPP1, SRPRA, STAT2, STC1, STK26, STX8, SULT1C2, SULT2A1, SYNM, SYT1, TAFA5, TAX1BP1, TCF25, TDRKH, TFF1, TFF2, TFF3, TGFA, TGFBR1, THBS2, TIGIT, TIMP4, TJP3, TMED10, TMPRSS15, TMSB10, TNFRSF10A, TNFRSF10B, TNFRSF11A, TNFRSF12A, TNFRSF13B, TNFRSF14, TNFRSF17, TNFRSF19, TNFRSF1B, TNFRSF4, TNFRSF6B, TNFRSF9, TOR1AIP1, TPSD1, TRDMT1, TREM2, TRIP10, TSPAN7, TSPAN8, TSSC4, TST, TYMP, TYW5, UBQLNL, UBXN6, UMOD, UNKL, USP28, USP33, USP34, VAMP5, VAMP8, VEGFA, VMO1, VSIG2, VSIG4, VSNL1, VWC2, WAPL, WFDC12, WFDC2, XCL1, XIAP, ZBED4, ZBTB20, ZC3H12D, ZCCHC8, ZFAND2B, ZNF282
